Paper: PMC9768346
Source: Rummagene, which extracts columns of genes from supplementary tables. Genes are given as human symbols even where the study used another organism, and not in the table's order.

Column: DataSheet1.xlsx-S2-Table_S2_Summary_of_10_recognized_cuproptosis-related_genes; DataSheet1.xlsx-S4-Table_S4_The_CRLs_in_STS
Caption: Click here for additional data file
Genes (10): CDKN2A, DLAT, DLD, FDX1, GLS, LIAS, LIPT1, MTF1, PDHA1, PDHB
